Paper: PMC8808811
Gene lists read by software from the paper's tables and supplementary files (Rummagene). Names were converted to human gene symbols, whatever the organism studied; row order is not kept.

Column: sj-xls-1-car-10.1177_19476035211057245.xlsx-HC_vs_CL_Raw_norm-Gene; sj-xls-1-car-10.1177_19476035211057245.xlsx-HC_vs_CL_Raw_norm-ID
Caption: sj-xls-1-car-10.1177_19476035211057245 – Supplemental material for Low-Input RNA-Sequencing in Patients with Cartilage Lesions, Osteoarthritis, and Healthy Cartilage  Click here for additional data file
Genes (6): ACOT7 ANGPTL7 RGP1 UNC5C MSMP STC1

Column: sj-xls-1-car-10.1177_19476035211057245.xlsx-OA_vs_CNT_Raw_norm-Gene
Genes (1656): SERPINH1 SPINT2 ITGB4 GET3 DRC11 BCAM GALNT16 PROCR WDR62 PMF1-BGLAP NPR1 ADGRL4 KIF13B DIO3 RNF152 HYAL2 RPN2 NCF2 F2R HK2 HLA-DRB5 PFN1 KRT8 MX1 PLXDC2 TUBA4A FAM180A KLK4 PLIN4 NELL1 SCARA5 CARD16 PRDX4 MYLK CD37 RESF1 EFHD2 CDA SH2D3C NRN1 LYN SASH3 HLA-E LAG3 P2RY6 DBN1 TMSB10 PDP1 HILPDA GPT2 TNFRSF19 SIGLEC15 STX1A CCN1 SRGN PHYHIP OLFML2A SEMA7A SPOCK1 ANGPTL1 TLE2 SLC38A3 ZBTB21 SLC35B2 AMDHD2 NXPE2 TMEM45A PAQR3 ORAI1 DMP1 CASP1 C1orf115 CIMAP3 MYC FUT4 SAMD9 SCRG1 CDH11 MFAP3L BTC SLC25A37 HHIPL1 MMRN2 KCNQ5 FGF14 GPX3 SDK2 ATP8B1 PAPLN CDRT4 PRPF40B WBP1L CFAP126 COX4I2 MFAP2 ENOSF1 CCDC85A MGAT4A HTRA4 DOK2 ADIPOQ RORC NPNT STC1 TIAM2 GBP1 TBC1D16 CTSK PCDH9 PODN TPI1 RARB P4HA1 MAP1A PEAR1 DHRS3 JAM2 ZC2HC1A TIMD4 ATP2B1 FCGR2A GM2A NAMPT SHMT2 MT2A CHST10 FRMD6 PIWIL2 GIMAP5 FBP1 SAMD4A FXYD6 IL4R SCNN1A HIGD1B HDAC7 MECOM MYPN PIK3R2 CASP3 MIF4GD GPX1 EBF1 RASD1 IL36R PPFIA4 STX3 TSPAN15 BST2 TCIRG1 AGPAT5 IFIT3 CDH13 C1orf162 DUSP23 NFIL3 NAPRT ZNF423 RUNX1T1 THNSL2 HYCC1 NREP SLC7A2 MILR1 THBS4 HEYL RASGRF2 ARHGEF10L UBAC2 TM4SF18 QTMAN TRAF5 KCTD12 ADSS1 CORO6 ARL4A KCNH1 SMOC1 SEMA5A FHL5 CYYR1 RCAN1 ABHD11 ITGA6 IGFBP5 ITGBL1 PID1 PTX3 CYP1B1 CKS2 SDC1 NBL1 CSF2RA GNG2 TRIM25 ALDH4A1 DDAH1 SGCG LAMB1 AFF3 PDK1 DNAH11 MAML3 MTSS1 RNF135 FKBP1A SLC1A4 RAB40A DDAH2 TIE1 SPAG4 MDFI ABI3 PLXDC1 ABCG1 ZMYND12 SYNE2 SACK1G ACTB C17orf58 HBB RASSF2 CHST2 EPHA3 CSGALNACT1 GASK1B PECAM1 ACKR2 AK4 CALCRL FNBP1L CNTFR RAPGEF3 COLGALT2 FLRT2 ADAMTS1 SERPINE2 TF SMAD1 LPAR6 MTFP1 PLEKHF1 RAB7B FAM111A NNMT PTPRJ GCAT ACTA2 BCL6B ATP1A2 GFRA2 CHRDL1 HEY1 ENPEP PYGL HSPA5 HEPH RBMS3 ARSJ PTGDS COL14A1 AFAP1L1 RDH5 ANO5 PAPSS1 IL18 TNFRSF21 FZD9 TMEM160 ZNF436 CLIC2 TGFB2 FN1 CLEC1A ANK3 PHGDH ERO1A NGF PACSIN3 CA3 FBLN2 MERTK ANGPT4 HSF4 LRRC2 TNFSF13B ADORA1 KLF7 ENG BCAT1 ADISSP SLC38A1 CLVS2 SLC12A2 EFNB2 SRC SGCE RAP2A MARCO SOX8 BLNK CD163L1 HTRA3 FXYD2 IRF5 MARCHF1 TRIM29 LRRC32 PLEKHA5 C1QTNF1 P3H2 F5 CCNO TTC39C OSMR DEPTOR FAT4 EDA2R AP1B1 ISG15 CD163 GALNT2 MPO ADGRG2 ARHGAP18 RNF217 CDC42EP3 SNX10 BTNL9 CD300LG SSBP4 TCAF2 AIF1L PAPPA HLA-G TNFRSF25 PGM1 SH3GL1 CFAP68 SLC19A1 MMD PIP5KL1 MAP1B MSC ADAMTS9 FAS CD82 ADA2 PLAU STMN1 HAPLN1 SYK PRSS35 IFIT2 MYO1B GAPDH CASP4 ATP1B1 TTC13 COL4A2 C1QTNF2 CDC42EP2 PODXL BCR NHSL1 LRRC8C DSCAML1 GCNT1 FNDC3B FCGR2B MMRN1 LUM NLGN4X ABCC5 MUSTN1 C1QC PDE2A OGN ACAN TGM2 FADS3 RSPO3 ASPN CLCN4 ITGB8 GABRD RCBTB2 RRAGC IL33 RAC2 RCAN2 PPP1R15A PDLIM4 H2AC25 CPM UNC5C AKAP12 RBP7 TUBB2B SRPX2 SELL RAB38 ZDHHC7 MEPE EEIG2 ECSCR PSME1 PPP1R3C GPCPD1 ZBTB18 POPDC3 RGS10 APBB1IP ANGPT2 SNRK FLNC FAAP20 MACIR SYTL4 DNER HCST PTCH2 PSMB10 PGAM1 CAP1 S1PR1 ENO1 TK1 ENPP4 LIMA1 FOLR2 PLEKHA2 EFEMP1 SLC7A7 RUNX2 PPTC7 CBR3 OXCT1 PLD2 ADCY4 GBP3 IFI27 SMC4 WNT16 MGP FBLN1 HLA-DMA FBLIM1 MDK CSRP2 SLC9A9 ALDH3B1 C12orf75 AOC3 CLEC14A PFKFB4 C3AR1 HHAT CREB3L1 CD4 KCNK17 ADGRF5 OSR1 ECRG4 SUSD2 ARRDC2 NEURL1B ID2 R3HDML SLC11A1 NT5E APLNR APOL4 PLXND1 PLTP SLC16A3 MSMP PCDH12 PLEK PSMB9 GFRA1 PIK3R5 TMEM150C TARBP1 MPEG1 FAM107A ALDH18A1 MFAP5 LOX IFITM5 NOS2 VWF SNORC P2RX7 RAP2B SERPINA1 SERPINA6 ENTPD1 CST3 SERPINE1 ACER3 PCSK6 NRROS LRP4 SLC39A8 RAMP2 FLNB PLEKHG1 GRIA3 NOSTRIN OLFML2B MFNG CFH ATP1B2 ZFP36L2 ENPP2 SLC26A2 HS3ST3A1 ARPC5 GSDMB CPXM1 GPC3 BGLAP CLIC5 SLC39A6 ST8SIA4 POFUT4 FLNA PLK2 C1QB PCSK1N FAM20C PSMB8 MT1G PALLD EGLN3 NR1H3 ITPRIP CYTH4 FURIN SLC16A7 IL3RA ZNF117 PCK1 RNF19A BTK SLC15A3 ORMDL3 PPL TIMP4 OLFML3 SOX9 EGFL7 PLEKHG5 FMO3 IFITM10 MTSS2 MAFB EPAS1 GJA4 TMEM54 TRAK1 PSRC1 SLC16A1 DOCK10 ZWINT LRRC25 GGT5 MPZL2 OXSM LYST CACHD1 INMT SLCO3A1 IL34 OLFML1 ANK2 TNFRSF1B CDH19 SAMHD1 NRK CTSH CHI3L1 CHST7 FHL3 SCN4B TIGAR G0S2 C12orf60 ARHGAP30 PIWIL4 BFSP1 AGPAT2 CASQ2 IRF1 NDST1 GNAQ FMOD PPM1L NKX3-1 BMP3 PIK3C2B TNFRSF10D CRHBP MT1X SPARCL1 PLA2G4C HPCAL1 JAK3 C2CD2 DCN NOVA1 NUDT6 FZD5 LY96 MCAM GALNT8 MELTF NCF4 IFIH1 SERPINB8 FGD2 SLC36A2 KLRC4-KLRK1 ADH1B ITGAM ABCC3 SQOR ACTN4 LTC4S CSF1R MCOLN3 MAP3K1 LEFTY2 HSPA12A SLC4A1 HTRA1 IGFBP4 SERPINA3 HS3ST3B1 MN1 SH3TC1 C1QTNF5 KCNK1 EPS8L2 MEGF6 PDLIM1 GPR153 PARP12 CEMP1 ISG20 BHLHE40 AQP3 CDH5 FCER1A SELP C1orf54 HECW2 SLC48A1 PARP16 ALCAM CTSS PGK1 CIMIP2B MT1E CD300C DEPP1 RASGRP3 CLEC11A SLCO2A1 PTPRB GIMAP4 LDLRAD4 SCIN EMB GPC5 CD36 STX11 SVBP CAMKK2 GAB3 TNIK LAMA4 GPC4 SNCG METRN MYOC IL17B ARHGEF3 ADAP2 SYN2 IFI44L APOL3 MINDY2 SYNE3 ACSS1 FGF7 OAS1 MYL12A CDC20 GLB1L3 ABRACL GNAI1 BASP1 CLEC3B TVP23C SFRP2 FAM20A LCP1 PSAT1 S100A1 SLC7A8 AP1S2 BAALC TSPAN14 ACP5 JCHAIN NR4A1 TMED10 MGST1 ALDOC RRBP1 NIM1K ITGA7 KANK3 CLIC3 PLOD2 SIGIRR LPAR5 GPNMB SPP1 GNPTAB NID1 OMD TPR SRPX GNG11 CLEC4A MMP9 CDH2 COXFA4L2 USP31 PRG2 MT1F ITGB3 CCDC152 HBEGF PHLDB2 EDNRB FBXO2 CYBB CYTH3 VIT TCN2 GLIPR2 FAM162A COL8A1 RAB35 CILP2 BNIP3 LIPE TNFAIP3 DLX3 MYCT1 NCKAP1L ABLIM3 CMTM3 BANK1 SH3BGR HLA-DRA PLCB2 PON3 RAB31 ATP11C ARHGAP28 SLC39A14 ARRB1 TMEM196 PTGES STT3A COA6 WSCD2 DARS1 SLC25A19 TSPAN11 SH3PXD2B TPM1 PARD3B KLHDC8B DSP NCAM1 COL11A1 ZNF366 CD86 DIAPH2 ADAMTS6 MAP1LC3C SSH2 ITIH4 LBP SLIT3 ZNF365 SBSPON HLA-DRB1 PDGFB FIBIN GBP4 SCARF2 FYN BID KHDC1 ALDH1A2 NHSL2 CLDN5 F11R DIPK1B GPC6 PDE5A EPHX1 MS4A6A ST6GALNAC5 BMP2K MAN1A1 GALNT15 ME3 ALOX5AP MS4A4A TAGAP CA2 PLAAT4 MNS1 TENT5B MOGAT1 MYO1F ENO2 AGPS CCN5 TCIM INAFM1 COL21A1 INCA1 MYO5A ARHGAP31 PHETA1 FAT3 SPTSSB DOK1 APOE PLPP1 AIF1 TRPV2 CADM1 TMEM37 FHIP1A MTARC2 PMEPA1 MITF MAP1LC3A RAB8B SLCO2B1 CAPN5 CSF1 UNC93B1 CEP131 S1PR3 EIF4EBP3 SLC2A1 TEK FZD10 ITPKB PCDH1 PLIN1 DPP4 ADCY7 CPE SH3PXD2A EBF2 DPEP2 KLRK1 RASAL2 ENTPD3 CFD LAPTM5 GJB2 P4HA2 F3 FAR2 IL12RB2 LOXL3 OSR2 ITIH6 CADM3 GPD1 RGS19 SP140L C1QTNF6 RSPO2 LPL CIDEC RNF212 RAB11FIP2 CHDH C1QTNF3 FGF1 LDB2 HCK PRSS23 MCTP1 SHE CPED1 GPD1L NOD1 GLUL FERMT3 HAS2 TMEM25 PPARG PRG4 TLN2 FOXS1 PEX12 NTN4 THY1 COL1A2 IRAG1 DUSP10 GALNT12 JUN GALNT18 PLEKHG4 USH1C CASP10 CLEC7A MYOF ADGRG1 CDC42EP1 ALDOA MFAP4 TPSAB1 ARL4C ZSWIM6 IRAK2 ZFHX4 HERC6 ROR2 HSPA2 NKX3-2 AKR1C3 PARP14 IFI44 TBC1D2 MUC1 FZD4 MYRIP NT5DC1 EDNRA QSOX1 VDR CCDC69 STON2 BCL2L11 SMOC2 LY86 TLR6 ZNF334 MARCKS CRABP2 STMN3 C16orf95 MXRA7 STEAP2 STAB1 TINAGL1 HAVCR2 CHST3 STEAP3 LAMC3 YWHAH NRP1 GPR78 S100A3 PEA15 TBXAS1 SEMA3D PRKD1 PRKCQ OBSL1 CORO7-PAM16 SFRP4 PODNL1 PDK4 ITPA CCDC80 MYZAP BLID SLC26A6 SPON2 TNFAIP2 SERPINF1 ANTXR2 MS4A14 KCNK5 MCOLN2 DAPK2 NFKBIA SLFN5 DIPK2B RPS6KA2 GUCY1A1 CD84 CA9 TREM2 BPI FCER1G ABHD5 PLEKHN1 CP PXYLP1 DYSF SGMS2 C7 HBD DSG2 NGEF PGAP4 PCMTD2 ARHGAP20 CKAP2 MAP3K14 GYPC LGALS1 LMOD1 EPSTI1 TVP23C-CDRT4 HOOK2 TPST2 ECE1 ZBED3 HMCN1 TNK1 IFFO1 KDR CIITA GJC1 BMPER ARHGAP25 KCNA6 ACSF2 ARMC9 NQO1 CX3CL1 LVRN HSD11B1 FGFBP2 MNMIP1 FLI1 GAL3ST4 GPR34 GSE1 RASGEF1B RNASE6 KLF11 CHAD SRD5A3 RAPGEF1 ANGPTL7 CD53 FITM2 DHCR7 APOL6 TAC1 UROC1 KCNAB2 SOST ACSL1 TAP1 FABP5 STEAP4 GLI1 ITGA9 CPZ CCN6 ID4 CAP2 LGALS12 EHD4 DOCK2 PTPN13 SLC66A1 AVPR1A DAPK1 TLR3 MYO1G MOXD1 FMNL2 C4BPA RELN GIMAP7 NLRC5 ANKRD29 HLA-DQB1 TP53I3 MYO7A PDGFD CTTNBP2NL CD93 EPDR1 MSR1 NEDD9 THEMIS2 LAT2 PRELP MIF SH2B3 LOXL4 CILP CXCL12 LRRC8D B4GALNT3 PTPRS ABLIM1 ANKS1A RALA ABCA1 SVEP1 RHBDL2 PRMT2IP ACTC1 MMP16 TMCC3 HRCT1 TP53BP2 CD52 IGFBP6 RALGDS TUSC2 VEGFA EMCN POSTN ZNF385D PLA2G15 ARID5A TMEM86A GPAM LIMS2 SELENON VAMP8 TPM4 HSPB1 SLC7A5 STK17B SLC8A3 DGLUCY UBE2L6 HK3 SERTAD4 GALE HSP90B1 FABP4 CLU HOGA1 STARD8 PTPN6 STK38L VWDE APOC1 TSPAN2 TTLL7 CCNYL1 PTPRG ADD3 ITM2C ZNF425 MEOX1 TIAM1 CDC42EP4 F13A1 CD55 RGS5 KRABD3 L3MBTL4 IL10RA MS4A7 RNF207 MALL CHI3L2 CD300A GIMAP2 IGSF10 INHBA HID1 PRXL2C MT1H WWP2 LAMA2 EEPD1 FCGR3A ANPEP ACVRL1 ADGRD1 NR2F2 SLC1A3 TM4SF19 MOB3A SELENOP HHIPL2 CLEC2B BCL2L1 DDX60 ARHGEF15 COL4A1 BHMT2 HHIP PRKCA LNP1 ATP6V0D2 NPL IFI30 PTPRN2 TUBA1A GJA1 NRIP2 GRAMD1B ZYX PLA2G4A P4HB PLEKHG2 PTPRZ1 THRSP CDO1 SELE HMOX1 SIGLEC9 CPA3 LACC1 LDHA KIT RFTN1 NOTCH1 EPHA2 THSD1 ANGPTL4 LAMA5 TSHZ2 HBA2 DOP1B CAVIN2 CD34 CLEC18B RETREG1 AHR AQP1 CYGB FGF10 SLFN11 ITGAX TSPAN6 IVNS1ABP RALGAPA2 UBA7 BNC2 UGP2 TP53INP1 SMPD3 EFNB1 MFRP SP7 RASL11B INKA1 FAM13C KCNN3 GMFG LGALS3BP MRC1 ACOX2 PDGFRB ATP6V1B2 PKM DAB2 ZNF354A NRIP3 ACOT4 PDE1A GBE1 HCLS1 MAOA UCHL1 FAM171B RGMB B3GNT7 PAPSS2 CORO1B ROCK2 AGT FGD6 RANBP3L CFB SYNPO2 TUSC3 PFKP SLC8B1 TSPAN7 SLC36A1 GIMAP1 AVPR2 GNB4 ATP11A DNASE1L3 AACS EGFLAM ERFE FXYD6-FXYD2 PLN KRT18 PLXNA2 GSAP RIC3 PFKFB3 GPR183 CYTIP DOCK11 POPDC1 CCL2 SIGLEC1 LTF CHST6 SPRY1 RSAD2 SEMA3C MGST2 XYLT1 HLA-DPB1 FGR SOX13 TMEM176B TNFRSF11B VSIG4 CELF2 CFI PLAT HEG1 COL1A1 C1orf21 ASAP1 TFRC TP53I11 MYLIP NECTIN2 ABCC8 JUP PEAK1 AGA CYBA KLF2 TNFAIP6 LIPA SUSD5 TSPAN18 SELPLG CPT1A COL18A1 GDF5 ARL15 LRCH1 SPHK1 C3 MMP13 HSPA12B TTYH2 FRMD3 STK26 COTL1 REEP4 TPX2 IGSF6 STEAP1 COL24A1 IGF1 BTN3A2 CCND1 PKP4 FKBP1C PRR5L TFPI SOD2 EHD1 TMEM119 BGN SERPINA5 ADM PROM1 PDK3 PLVAP SATB2 BTN3A1 KCNE3 TGFA ADAM15 CSK SEMA3G ACKR1 MME SLC25A36 PKD1L1 RELL1 PIK3AP1 EZR CLIP4 B2M BIN2 INSIG2 CCR1 TMSB4X KLHL5 MAP1S NOTCH3 EDN1 PLPP3 MYH9 ANGPT1 HAS1 PPP1CC COL13A1 ACSL5 CES1 C1orf198 HSD17B11 ALAS2 CIT PTGER4 MEI1 FRMD4A LYVE1 CHN1 AQP7 FILIP1L LMO2 TMEM273 CD74 SMIM5 ADAMTSL2 HOXB7 GPR88 GNA14 ITGB2 MYL9 ARHGAP4 CD248 INPP5D LRP5 PTCH1 CDC14B SLC18B1 GHR PACC1 GJA5 PCOLCE2 PTPRC TRIM17 UST ANKRD37 ZNF395 PRKCZ VKORC1 TCEAL6 PPP1R14A MFSD6 ADAMTS17 SLC66A3 BMP8B CDNF SH3BGRL2 KCNJ8 MMP1 CRISPLD1 CYRIA RALGPS1 APOL1 PGF MRTFB ADGRL2 ABI3BP ADORA3 LACTB PRKCH COLEC12 OAS2 TM6SF1 MOB3B ABCA6 STC2 CALD1 ANGPTL2 PLEKHB1 FAM180B ISM1 GSTT2B GPR176 EXT1 JAG1 S100B SLC39A10 ELN GIMAP8 CLDN11 C1QA SHC4 FGFRL1 NID2 DUSP6 COCH NUDT14 DDIT4L CXCL16 KIAA1217 RNASE1 PLXNC1 SOX4 ACACB DLL4 HEPN1 COL22A1 FGL2 ADAM9 C2 GIPR DOCK4 IFI6 TAGLN XAF1 SFRP1 MCU TPD52 LRRC15 TNFSF12 BAIAP2L1 WLS RBM47 PLEKHA6 RIPK3 CALHM6 NBEAL2 BDKRB2 ADA ESAM ALDH1A1 TCEAL2 FGF2 ROBO4 EVI2B RIMKLB CXCR4 COMP CSF2RB PCDH18 CNMD MATN3 RAET1G ERAP2 MMP19 GLI3 STS FMNL3 MIA BTN3A3 GABRE TLR4 LEPR MCTP2 AMPD3 MAP4K4 PIEZO2 SLN MARCKSL1 INPP5E PLA2G2A RAB11FIP4 BLOC1S1 CX3CR1 ITGA2 ALPK3 GCH1 TPCN1 HPGDS CASKIN2 GPI SNED1 EMP1 CD200 MMP14 MMP2 FMO2 LAMC1 RGS1 TYROBP S100A16 TMOD2 CCDC102B PENK SIRPB2 PLAAT5 LPCAT2 GUCY1B1 HLA-DPA1 HK1 PTN SYTL2 ADRB2 IRF8 TRIM22 MEST ERRFI1 ZNF618 THSD4 C9orf43 NEBL RAB32 BMAL1 CNN2 PLOD1 TENT5A SLIT2 CMTM6 IFIT1 LRP12 ZDHHC9 TSPAN1 LMNA ABCG2 TNFSF8 OAS3 CPVL ZEB2 ALPL KHK TTYH3 CAPN6 LRRC17 GIMAP6 PTAFR SPTBN1 TMEM176A FPR3 CDH15 MYOT RAP1GAP2 TBC1D9 SLC22A17 C21orf91 TOP2A PPFIA2 CMKLR2 CIMAP1B MSI2 DOCK6 SH3BP4

Column: sj-xls-1-car-10.1177_19476035211057245.xlsx-OA_vs_CNT_Raw_norm-ID
Genes (1652): ERAP2 PRSS23 SEPTIN4 MITF SBSPON LRRC8D DDAH2 HHIPL2 CMTM3 PAPLN PRSS35 GPD1L GFRA2 CD55 MRTFB PTCH1 PGAM1 VKORC1 IL33 CYTH3 MARCHF1 JCHAIN ISG15 PLEKHG2 CX3CR1 LEFTY2 CDC42EP1 S100A1 THBS4 UCHL1 MCTP1 ABCC5 CD4 TLN2 NBEAL2 MFAP4 GALNT15 CKS2 LRP4 PEX12 MUSTN1 TP53INP1 CCDC69 INMT PLPP1 GIMAP1 CDRT4 ABRACL CDH19 TINAGL1 BPI MEOX1 CES1 SLC38A1 PSRC1 ADH1B TMEM150C RAB38 CCL2 FLNA CPED1 APOL6 PAPSS2 MMP14 DNASE1L3 RIPK3 EDNRB F3 PIK3R5 SLC35B2 ANGPTL7 PLA2G4A RORC MMD MYO1F RGS1 KCNN3 CHST10 KLF7 ATP2B1 SLC7A2 SH3BP4 CPXM1 SNORC P2RY6 BCL6B HPCAL1 FCGR2A TPR DIAPH2 HEYL LDHA ACACB CRHBP PIWIL4 PLAT DEPP1 TSHZ2 CCNO SMIM5 DNAH11 RASAL2 BIN2 ARHGAP25 CAVIN2 MYLK MAN1A1 PEA15 ALDH18A1 MS4A14 TK1 GJC1 MECOM MOGAT1 MAOA ALDOA ST6GALNAC5 KIT HMCN1 GET3 CFH CIDEC MMP2 BLOC1S1 C1orf115 ORMDL3 MTFP1 C1orf198 FRMD6 ADAM9 SGCE SLN PDK1 PGAP4 ANKS1A TOP2A GMFG TMEM37 CNMD CORO7-PAM16 ABCG1 HOOK2 CCNYL1 ITGA9 GJA4 ENTPD3 SH3PXD2A CDA MYPN ZEB2 C16orf95 RAB11FIP2 RGS10 TLR6 UBAC2 PTPN13 SAMD9 PSMB9 ADAMTS1 RUNX1T1 AQP3 AHR C1orf162 RELL1 FGFRL1 IL36R HK3 TPD52 BCAM LTC4S ABCG2 DOCK11 RAB8B AK4 R3HDML SH3TC1 TTYH2 FRMD4A MAP3K14 CLEC7A AQP7 EHD1 HK2 HCK SMOC1 FAM13C SLC36A2 HLA-DRA FAM162A THSD1 PGK1 REEP4 TNFRSF11B ITGA6 GJA5 GPR183 KLK4 PRMT2IP LBP IGFBP4 MCOLN2 JAG1 EIF4EBP3 TMEM176A COL22A1 CADM1 RANBP3L BTN3A2 PCK1 ACSL1 FAAP20 SEMA5A OBSL1 MDFI CFD ANGPTL2 SLC11A1 CLU CASP10 CCND1 ADSS1 MN1 EDN1 GALNT12 RNF19A BGLAP SEMA3D NTN4 LIMA1 CEP131 NRIP3 MINDY2 CYP1B1 FHL5 ESAM CASP4 ITIH4 MOXD1 ARRB1 IVNS1ABP ARHGAP4 PPP1R15A STC1 KLHDC8B PPFIA4 RIC3 TNFRSF21 MIA PAPPA CNTFR ATP11C EDA2R PLCB2 POPDC1 SH3BGRL2 NQO1 LPL RGS5 TMIGD3 PRKCQ CSF2RB ITGA2 HBEGF CD84 BHLHE40 CAP1 CD248 CAP2 BST2 ALPL ADAM15 CD200 FAT3 ATP1A2 LOXL3 NPR1 MIF SLCO3A1 PRPF40B EEIG2 FGL2 IFFO1 RAET1G MPO ZC2HC1A TBXAS1 TSPAN18 PIEZO2 AGPAT2 UBA7 NAPRT TAP1 WLS F11R TIGAR RBP7 SELPLG BANK1 FILIP1L DAB2 SDK2 POSTN TRIM17 TLR4 ALCAM ARHGEF3 ARHGAP30 PARP14 SIGLEC1 VWF GLI1 ABI3 FGF1 EFNB1 SYTL4 COCH EHD4 GFRA1 GABRE CLEC1A GCAT CD74 GNB4 PMEPA1 SLC66A3 PRKD1 PON3 NT5DC1 SNX10 PDLIM1 NEURL1B TM4SF19 FOXS1 LAMC1 NT5E TMEM25 PTX3 PLAU TMOD2 CTSH FIBIN MFNG MMRN1 STX11 PLXDC2 MCOLN3 IL12RB2 C1QTNF1 DOCK2 COL18A1 CP CD82 SOX4 COL14A1 SLC8B1 MMRN2 ADAMTSL2 TPM1 FMOD SELENOP SERPINH1 AIF1L SLC9A9 GALE ZDHHC9 ACSF2 NID1 ADORA1 CPZ SFRP2 DSCAML1 PEAK1 CSF1R IFI44L FITM2 SDC1 OXSM FGFBP2 EPSTI1 GRAMD1B SYNE2 DDAH1 THY1 SPRY1 PPP1R14A EDNRA CD163L1 FABP5 EPHA3 CLEC11A BLNK CLEC4A ADCY4 RAB11FIP4 TSPAN1 FKBP1C KCNQ5 DYSF FBP1 FMNL3 P4HA1 ACP5 HBD PHGDH CLVS2 IFI27 FNBP1L PCDH12 FBLN2 VDR ANGPTL4 ROCK2 ADISSP RALGDS MPEG1 FGF14 NEDD9 RRBP1 ANTXR2 TMEM86A MYO5A MAP1B MTSS1 TGFB2 FAM111A CCN5 ZWINT PKD1L1 C2CD2 KCNK5 SYTL2 STT3A LAMA4 SLC1A3 HAS1 AFAP1L1 TLE2 ARSJ NLGN4X GSTT2B CASP3 HCST CCN3 PTCH2 CLIC2 ADAP2 HEY1 TMEM176B MAML3 INAFM1 PLEKHA2 ANKRD37 TTC39C ARMC9 APOL4 SP7 TTLL7 PAQR3 FZD9 EEPD1 MFAP5 NOS2 ACKR1 ARHGEF10L KCNJ8 ACTA2 PDGFB ATP8B1 ADGRD1 S100B CHST3 SASH3 ERFE AFF3 FMO2 SLC16A1 NOTCH3 GSAP P3H2 TBC1D2 PRDX4 NXPE2 MFAP2 PTPRC CD37 CSF2RA STARD8 ITGA7 SOX8 HECW2 ADD3 SOX13 MARCO COL4A1 BMP8B STX3 PROM1 MFSD6 RIMKLB ATP6V0D2 MT1G ABI3BP FHL3 PDK4 F2R GNG2 RALGPS1 DIPK2B ANGPT4 PIP5KL1 HLA-DRB1 HYAL2 ALDH1A2 CD300C FXYD2 MYH9 PLIN1 PKP4 SELL C1orf54 CREB3L1 PHLDB2 LEPR FAM180B DOK1 BFSP1 SERPINB8 PYGL EPDR1 HCLS1 MYRIP OGN JUN XYLT1 F5 PTPRB INHBA LAMC3 SAMHD1 MT1F STS NRP1 ZNF354A FBLIM1 PLEKHG4 RNF135 C1orf21 SGMS2 EGLN3 TMEM160 FYN PLEKHA6 TGM2 INCA1 RBM47 TPI1 SNED1 HTRA1 SLCO2A1 ABLIM1 KDR STMN3 SCN4B GDF5 CSGALNACT1 FLNC RFTN1 SPHK1 ANPEP SPOCK1 FCER1A RAP1GAP2 EGFL7 NCKAP1L LIPE LOX BLID GPI CDO1 TREM2 TNFRSF25 IFITM10 FLRT2 PPFIA2 APOL1 DUSP10 THNSL2 GNPTAB TRAK1 PTPRZ1 GJA1 PTPN6 GIMAP7 IL17B TPSAB1 COTL1 FUT4 DIPK1B MALL TNIK VEGFA SFRP4 SEMA3G NOTCH1 PTPRJ ZNF365 DMP1 MGST1 FGD2 COL8A1 TRIM29 DCN KRT18 DIO3 RAB32 KLF11 RASD1 DDIT4L RAPGEF3 KLHL5 MEI1 PCSK1N KLRK1 TIMD4 IGSF6 LRP5 APOE SERPINA1 TM6SF1 FLNB AGT BHMT2 TP53I3 C1QTNF2 RDH5 P4HA2 TMEM273 SELENON MAP1A GJB2 TRIM25 HILPDA ALDH3B1 TMEM45A SLC7A8 C1QA ATP6V1B2 PXYLP1 SLC8A3 TNFSF8 SLC39A6 CIMAP1B HAVCR2 S100A3 GALNT8 MGAT4A HSPA2 CDC42EP4 KHDC1 BCL2L11 HIGD1B PLIN4 STK38L CCDC80 HSPB1 MILR1 SLC39A8 ANGPT2 MT1E C3 CRYBG1 CCR1 NHSL1 PODXL LDB2 CA3 PLEKHA5 PLAAT5 MGST2 ZNF425 GHR INPP5E TFRC BMP2K P2RX7 GIMAP8 CFAP126 GLUL BTN3A3 ALDH4A1 MXRA7 C2 PRKCH INKA1 TCN2 MX1 ZNF334 MSR1 SERPINE2 CD300A OAS1 SMOC2 KCNAB2 ARHGAP28 CDC42EP3 PFKFB4 CNN2 FAM180A NIM1K ADA2 RSAD2 TIAM1 FCER1G PLOD1 MAP1LC3C FAM20A KHK GCH1 MATN3 TUBB2B ROR2 LACC1 ADIPOQ ABCA6 ZFP36L2 AKR1C3 PPM1L IFIT2 OLFML2A GPCPD1 PLD2 GNG11 LAG3 GBP4 ADRB2 FAM171B HLA-DMA TNFSF12 CLEC2B CCN1 SPP1 LYST TRPV2 ERRFI1 SPINT2 DOCK10 ITPRIP PRG2 AOC3 HBB RBMS3 ARID5A ENO2 PTGDS FOLR2 FGD6 SLC15A3 NPNT MERTK MTSS2 OSR1 EVI2B ZDHHC7 LPAR5 BTK DAPK1 IFITM5 RAC2 MS4A4A PRG4 LIPA TSPAN15 ANO5 UROC1 PLTP SP140L TCIRG1 ACTN4 ABCC8 L3MBTL4 AGA HSP90B1 ATP11A HBA2 LRCH1 MARCKSL1 CA9 PLXDC1 CACHD1 HEG1 NLRC5 IRAK2 LY86 ENO1 CLDN11 PACSIN3 CTSS CFI NCF4 CILP DUSP23 CLDN5 ZNF618 SLC1A4 B4GALNT3 RAB7B GNAQ EPS8L2 EFNB2 FRMD3 ZYX OXCT1 CD163 CD34 SLC36A1 LPAR6 NDST1 KANK3 ASPN CSK TNK1 NR4A1 C3AR1 KCNA6 HSF4 ADGRG2 TGFA FURIN CBR3 OLFML1 ZMYND12 ROBO4 PTPRG DAPK2 SRC ARRDC2 RARB COL24A1 TNFAIP6 NRROS LMO2 ITPA IL18 CPA3 CARD16 DDX60 PDE2A CDC20 TSPAN2 CPVL HERC6 LYVE1 FGF10 F13A1 ANGPT1 RGMB SAMD4A ZSWIM6 COA6 TCEAL2 SCARF2 ADGRG1 HLA-DPA1 TUSC3 CLIC3 IRF5 IGFBP5 SNCG PMF1-BGLAP MMP16 OLFML2B ID2 SLCO2B1 MSMP SUSD2 DOP1B ADAMTS6 QTMAN AMDHD2 TUBA4A CELF2 LRRC32 LAPTM5 SGCG ADGRL2 CFAP68 ITGAX ALPK3 TAC1 CPE CYGB C1QTNF6 TF GNA14 KCTD12 YWHAH MYOF BCL2L1 FHIP1A ANKRD29 AIF1 RASL11B PTPRN2 SLC26A2 RAPGEF1 EPHX1 XAF1 MYZAP RAB40A ITGB8 CAPN5 TENT5A PSME1 CDC14B SH3GL1 UNC5C SUSD5 CDH2 LRP12 S1PR1 PAPSS1 C1QB ACSS1 SLC2A1 BNC2 MME HSD17B11 LGALS3BP ACER3 NPL CD52 IFIH1 CD36 B3GNT7 ANGPTL1 RHBDL2 UBE2L6 GAB3 CYBA AKAP12 NUDT6 ZNF423 GRIA3 GCNT1 ACKR2 DOK2 ZNF436 BTN3A1 CHST7 VIT PTN GLIPR2 C21orf91 TFPI CHST6 RPS6KA2 EMCN POFUT4 AVPR2 NREP SH3PXD2B BTC KCNE3 PSMB8 KIAA1217 SLC16A7 COL1A1 AMPD3 GPD1 BTNL9 PFN1 PLAAT4 SRD5A3 GALNT16 PENK SVEP1 TMEM54 FXYD6 RNF212 LNP1 KRABD3 ID4 TAGLN S100A16 TCIM ENPP4 CRISPLD1 COL13A1 NGEF HS3ST3A1 PLA2G15 RNASE6 LGALS12 ARPC5 RRAGC ALDOC ST8SIA4 ADGRL4 INPP5D FAM20C RNF217 SLFN5 SCIN ITGB4 C12orf75 TM4SF18 TSPAN11 LAMA2 COXFA4L2 TAGAP SATB2 GALNT2 HHIPL1 CMTM6 BASP1 ABHD11 STEAP1 STEAP4 KCNK17 MARCKS GBP3 ITIH6 FGF2 CPT1A SQOR MYL9 FZD5 TNFRSF1B COLGALT2 GBE1 SH2D3C PDGFRB IFI44 CEMP1 SELP ACOT4 CLEC18B DHRS3 SMC4 SLC7A5 RNASE1 ALOX5AP GIMAP2 HLA-E SHC4 ADAMTS17 DOCK6 CAMKK2 GPT2 TYROBP NGF ECE1 TMSB10 SEMA7A MUC1 HPGDS BNIP3 IFIT1 EFEMP1 MYOC PSAT1 GLB1L3 IL4R C9orf43 HDAC7 MNS1 CAPN6 PLXND1 PRKCZ VSIG4 IFI6 DNER CLCN4 GIMAP6 FN1 C17orf58 SPAG4 APBB1IP TIE1 PFKP RESF1 ERO1A PPL DHCR7 MYLIP MELTF ARL4A BMP3 PHETA1 PID1 TMED10 PRR5L SYNPO2 ACTC1 ABLIM3 GYPC HK1 TCAF2 ECRG4 IRF1 SH3BGR HTRA3 STEAP2 ITPKB PODN GGT5 CYRIA STK26 PRELP STEAP3 EFHD2 C1QC SLC19A1 C4BPA GPAM FABP4 CYBB SPON2 SLC25A36 MMP13 RSPO3 IL34 LAMB1 TSPAN7 TSPAN6 OLFML3 ZBTB21 LTF FERMT3 PLK2 ITGAM DLX3 PARP12 TNFAIP3 RCAN1 WWP2 ITGB2 HEPH ENG GIMAP5 MMP1 LMNA GPR78 CHAD TENT5B SPTSSB COX4I2 PDLIM4 FGF7 PGM1 PCSK6 GPX1 TBC1D9 MS4A6A TTC13 STON2 LMOD1 CDNF CHD9NB HLA-DPB1 NEBL HYCC1 TP53BP2 SEMA3C MMP19 ABHD5 CHI3L1 LVRN RUNX2 PKM PPP1CC TPX2 WBP1L FAR2 MAP1S PCDH1 QSOX1 GUCY1A1 JAK3 CHDH LYN RASSF2 FGR CXCL16 HS3ST3B1 NR2F2 COLEC12 SEPTIN11 NID2 CLIP4 ACAN MEPE ITGBL1 POPDC3 HSPA12A RALA NRIP2 CCDC152 WDR62 GM2A PEAR1 FMO3 FZD4 PECAM1 ZBTB18 CDH11 ACSL5 PARD3B RNF207 EPAS1 CDH13 RETREG1 SLC16A3 IFIT3 NCF2 MAP4K4 MYC CDC42EP2 SERPINE1 CALHM6 SERTAD4 ENPEP HTRA4 STX1A SSBP4 PTPRS NR1H3 DLL4 OAS3 IGFBP6 FNDC3B BDKRB2 SLC39A14 PLPP3 MCTP2 SOST CDH15 TRIM22 GPC3 TMCC3 METRN NKX3-2 GBP1 IRF8 CHI3L2 DRC11 GIMAP4 NRN1 LRRC25 MAP3K1 ACTB CYYR1 SNRK CDH5 TNFRSF19 SLFN11 TIMP4 PRXL2C C7 SLC4A1 TARBP1 LCP1 TUSC2 CYTH4 ARL4C AACS RAP2B TNFSF13B COL21A1 ZNF366 LY96 SLIT2 PARP16 FADS3 RAP2A ASAP1 NELL1 GPC4 CIMIP2B GSE1 SYN2 COL4A2 HHIP PROCR SACK1G SH2B3 NUDT14 TNFAIP2 CILP2 STAB1 TPM4 RCBTB2 LDLRAD4 OSMR CXCR4 SLC26A6 CD93 LRRC2 SRPX2 SLC7A7 ARHGEF15 DSP KLF2 NHSL2 RPN2 PDP1 DPP4 ANK3 SERPINA5 BAIAP2L1 NFKBIA FMNL2 ARHGAP18 CCDC102B HAPLN1 MYO1G ACVRL1 ZFHX4 AGPAT5 C1QTNF3 APOC1 SPARCL1 ADAMTS9 ADCY7 SLC66A1 LRRC8C PLEKHN1 TMEM196 P4HB PTGES TMEM119 KRT8 COL11A1 SIRPB2 ADGRE5 MAP1LC3A TP53I11 GPR176 SMAD1 MOB3B MEGF6 PLA2G4C TTYH3 AVPR1A MT1X FXYD6-FXYD2 SLC38A3 ABCC3 GLI3 PFKFB3 ZNF395 SPTBN1 PLXNC1 PALLD APLNR PLVAP ELN PIK3AP1 SHE STK17B UNC93B1 CRABP2 MYOT AP1S2 CCN6 KIF13B PPTC7 ENPP2 USH1C CCDC85A FAT4 H2AC25 B2M ANK2 MMP9 RSPO2 AGPS SSH2 MACIR MSC RALGAPA2 DUSP6 SOX9 HLA-DQB1 CSRP2 TNFRSF10D CASQ2 SLC22A17 C1QTNF5 WSCD2 JAM2 CASP1 SLC12A2 ITM2C CALCRL CIMAP3 UST EGFLAM BMPER PLXNA2 PDE1A TPCN1 GPR153 ISM1 VAMP8 GPX3 EZR IL3RA FAM107A PLOD2 OSR2 ISG20 DSG2 GUCY1B1 LACTB DARS1 MEST MGP NOSTRIN AP1B1 MYCT1 NKX3-1 ALDH1A1 TEK HHAT MYO7A SMPD3 INSIG2 PLEKHB1 SERPINF1 PIWIL2 SCRG1 DOCK4 PDK3 PRKCA PODNL1 DGLUCY EXT1 THEMIS2 RAB31 CPM HRCT1 CADM3 EBF1 THSD4 HOXB7 SFRP1 TUBA1A STC2 ARHGAP31 PIK3C2B G0S2 LOXL4 RASGEF1B BCAT1 FPR3 TRAF5 TMSB4X SLC39A10 HOGA1 HEPN1 BCR PGF EPHA2 PLEK LAMA5 USP31 ARHGAP20 GPC5 EMP1 STMN1 LIMS2 HLA-G ENTPD1 ADGRF5 THRSP CX3CL1 GABRD SYK MTARC2 APOL3 PCDH18 ATP1B1 CHN1 GPR88 CALD1 SIGLEC9 LPCAT2 IRAG1 CORO6 UGP2 BGN SRPX CLEC14A IFI30 GSDMB PIK3R2 HSPA12B TIAM2 PTGER4 SVBP BMAL1 HMOX1 GIPR EBF2 MIF4GD ALAS2 PPP1R3C GALNT18 S1PR3 ZNF385D NOVA1 CD86 FZD10 GAPDH TBC1D16 HSPA5 CLEC3B CHST2 CYTIP C12orf60 SIGLEC15 KCNH1 ARL15 PDE5A EMB NOD1 LRRC15 HLA-DRB5 FAS IGF1 NECTIN2 TLR3 GPR34 CTTNBP2NL CKAP2 ADA FBXO2 PDGFD GPNMB CSF1 TSPAN14 GNAI1 FKBP1A GASK1B ME3 RNF152 PLEKHG1 SLC18B1 PLEKHF1 MSI2 PLA2G2A MYL12A NCAM1 CIITA CD300LG LGALS1 SHMT2 PLEKHG5 FCGR3A PHYHIP SLC25A37 SLC48A1 SLC25A19 NFIL3 PTAFR SCARA5 ABCA1 RGS19 ACOX2 CXCL12 HID1 CORO1B DPEP2 RASGRF2 COMP PCOLCE2 IGSF10 PSMB10 WNT16 RAB35 PCMTD2 MCU OAS2 MNMIP1 PCDH9 OMD CASKIN2 PPARG HAS2 BID MOB3A NNMT MT2A NRK HSD11B1 NAMPT RAMP2 SYNE3 RELN TPST2 LAT2 SIGIRR CHRDL1 MS4A7 CMKLR2 TVP23C MDK FCGR2B ZBED3 TVP23C-CDRT4 GAL3ST4 COL1A2 RASGRP3 CA2 ENOSF1 ITGB3 MT1H VWDE IL10RA SLIT3 PACC1 CD53 MFAP3L SERPINA6 JUP KCNK1 LUM CST3 FBLN1 SCNN1A ADM MRC1 SELE MCAM FLI1 DBN1 SRGN MPZL2 RCAN2 ATP1B2 CLIC5 MAFB GPC6 BAALC CTSK LRRC17 CFB CIT PLN MYO1B DEPTOR
